Paper: PMC6946661
Gene lists read by software from the paper's tables and supplementary files (Rummagene). Names were converted to human gene symbols, whatever the organism studied; row order is not kept.

Column: 41467_2019_13838_MOESM15_ESM.xlsx-Rab11A_IP-Unnamed_5
Caption: Accordingly, we infected GFP-Rab**1**  Supplementary Data 1
Genes (2284): HUWE1, NDUFS1, LYAR, ZC3H15, PLD3, LAD1, LETM2, AFG3L2, YY1, DDX5, RPS16, RBMX, VDAC1, WDR59, IFIT5, DNAJC9, CEP170, FEN1, MRPS9, SEC62, CSNK2B, BCKDHA, RPL11, ANKIB1, PKM, MRPS21, ATP6V1B1, ATP1B1, CCT6A, PRXL2A, XPOT, ETF1, RTCA, MTDH, SQLE, PIP, YTHDF2, PSMD9, ALDH3B1, SH3TC1, CSNK1A1, DDX50, EZH1, HSPH1, EEF1A1, PARP4, ATP6AP2, RRP8, PGD, RTRAF, GCLM, COL17A1, PGAM1, FXR1, CTBP2, COG3, PTPN14, DDX46, AARS1, H3-3A, MED18, ZYX, CALCOCO1, PCCA, PCF11, SFPQ, DEFA1, PFKM, PSMD4, RHOT1, BCAP31, DDX21, PLXNC1, MCM3, AP1S1, RAB39A, IREB2, RPS7, SRRM2, ROCK1, EXOC4, AGK, CARNMT1, PRKAA1, ZNF800, KRCC1, HNRNPD, ANKZF1, SERPINI2, CHCHD3, FARSA, ALDH7A1, AZGP1, MRM3, TBK1, CDK6, PBRM1, ACTBL2, RRM2, HADH, BUB3, BZW1, SLC25A3, YME1L1, TRAPPC5, VPS28, DERL1, AHSA1, TAF5L, CHD1L, PHLDB2, PRRC2C, SPTBN1, WAPL, LARP7, NOB1, DERA, RAB11A, SLU7, SMC6, CCDC6, KIF15, NEDD4L, CCAR1, PPHLN1, PRDX2, SLX9, CALM3, SEC24B, SHMT1, MYO6, MYL6, BAK1, SMC5, ARPC5, ARF5, CCT2, INTS9, ATP5F1A, SRSF3, DNAJA2, RPL6, RAB19, PUM2, DCTN5, S100A8, DNAJC7, ALB, COMMD4, MACO1, YWHAB, SEC23B, ASPH, RRM1, VPS13C, SEC61A1, MRPS16, RPS13, WDR6, SLTM, HNRNPM, UBA2, ARHGEF5, ATP6V0D1, LRRC40, CKAP5, COMMD8, MFAP1, RFC2, CEBPZ, NAT10, RPL12, CHSY3, FHDC1, GYS1, ARFGEF1, CYP1B1, KLC1, DPF2, UBE3C, CLTB, EXOC6B, NR2F2, KTN1, HNRNPR, DDX55, RPL32, RBM26, KLF12, MRPL45, TOP1MT, RPS4X, BRIX1, LYPLA2, MED14, VPS29, IMP3, DDX17, TCERG1, XPC, RAB2B, PDK3, DIS3, SMG8, BCKDHB, PTRH2, VAT1, NSMCE3, COG5, SF3B3, SERBP1, SCYL1, LMNA, U2SURP, ATP5PO, MRPL3, RTN3, CDC34, EML4, MITF, FLNA, CIB1, PXN, CIAO1, CNOT2, H2AZ2, SF3A2, PEX11B, TSG101, BCKDK, CBX3, NFATC2IP, STRBP, TPM3, ABI1, LEMD2, EVI5L, WWTR1, NOA1, TRA2B, ZNHIT6, PHB2, VPS41, CLPX, H3C1, PSMD1, TUBA1C, RCC1, WDFY1, EPS15L1, CCDC47, OPLAH, RAB25, FKBP8, SLC7A5, BMP2K, SRP14, UBAP2, CALU, SNRPG, ESYT2, RAB3IP, DCAF13, CDK4, VPS4B, ARHGEF2, CTTN, RIOK2, IPO9, POLR2B, SNRPF, ATXN1, RALY, PRPS1, PTCD3, FUS, YLPM1, MCM7, CLIC2, PSMC2, MRPS34, HADHA, ARPC3, ACAD10, SLC12A9, TMED9, IQGAP1, LRRC47, MDN1, RNF31, DSC2, INF2, DRG1, PDS5B, MYO9B, CHAMP1, RSF1, GCAT, WARS1, ELP1, RPS12, CFAP43, SPTAN1, GNA14, UTP11, YES1, CBR4, API5, BSPRY, RPS28, CNOT3, GANC, POP1, GGCX, PBK, EIF3K, NIPSNAP2, POTEE, PDCD11, ACTR2, UBE2D1, H4C1, PPP2R3A, CGN, GNL3, OXSR1, DYNLL1, UBE2O, CTBP1, RPS19, MPHOSPH10, CD2BP2, NPEPPS, PRKAG1, PSMA5, H2AX, PCBP2, POLA2, USP10, SLK, PICALM, MAP2K1, CLTA, H2BC12L, RBM45, RPS9, EIF2S2, CNP, CHST7, GADD45GIP1, TIAL1, HNRNPA0, DNAJC1, SPATS2L, WDR26, SLC35B2, MYADM, CCT3, NUGGC, MTA2, DDX10, UTP20, BZW2, HSPA4, ZFP36L1, RPS23, SMC2, CIP2A, DHX36, PRSS3, MYO18A, SSR1, FAM91A1, NCAPH, SAP18, PARD6B, ZNF592, YBX3, NXN, RPL34, RPL23A, SSR4, FASN, TBCD, CERS2, RAB3GAP2, TMOD3, ACTA1, AGPS, RASAL2, RPS19BP1, FAHD2A, BABAM1, MYO5B, DYNC1H1, MYEF2, UBA5, RBM27, DDX3X, TUBG1, RPS3, MRPS31, PPCDC, IRS2, MDH2, GEMIN2, PREP, PBDC1, MRPL15, FARSB, ABCF1, ZFP91, NEMF, COPB2, HSPA9, NELFE, RAE1, DNAJB12, RPN1, GTF2I, EPRS1, ANK3, KPNA1, MAIP1, EIF3M, PARN, ABCF2, PDE4DIP, CCT7, SDCBP, RBPMS, RPL30, RAB11FIP2, SNRPC, UBTF, AP1G1, GAPDH, SEC24D, PPM1K, DBT, TRIM25, STAU1, RSU1, BTAF1, RAB18, HS2ST1, PSMD6, SMG7, ATP6V1B2, KIF3B, MBD2, PGM2, TRAM1, RAB5A, DDX49, RSAD2, ARHGAP29, STAU2, GRB2, NDC1, SLC12A2, KRTAP3-1, PABPC4, NOM1, SPATA31D1, AP1M2, MRPL58, PGK1, MT-CO2, YTHDC1, VCP, DNAJA1, CTNND1, MTPAP, EFHD2, HYOU1, SNRPA1, CDC42BPB, PSMA3, MSI2, PHB1, MRPL41, CDK13, RPL24, HMGA1, DYNC2H1, LTA4H, RAB8A, CARM1, ZFR, TUBA1A, LARS1, AP1M1, RPL7L1, GEMIN8, MTA3, MED8, MECP2, TTC39A, UFM1, NCAPD2, THBS1, IDI1, CD2AP, TRIP11, MRPS15, RBM15, COPG2, PUM1, CLIC1, MAP4K4, TMPO, SH3BP4, DMAP1, PPIL1, RAB5C, ATAD3A, EXOSC10, HDAC1, SHCBP1, SDF2L1, ZFC3H1, XPNPEP1, PPP2R2A, LYZ, SMC1A, PPP4R3B, OTUB1, PLEKHF2, PRPF40A, SDHA, PSMD8, TM9SF1, NIBAN2, KDELR3, MRPS23, GAK, RPL14, MRPS14, METTL26, MLLT10, ERLIN2, TKT, PSMC6, RPLP1, UBR5, NMD3, CAT, DIMT1, ACTB, SRP68, IGF2BP3, CEPT1, FUBP3, PDLIM7, VARS1, MACROH2A2, ELOB, ERBB2, MSH6, RFC4, RPL8, B3GAT3, SMARCB1, CAD, CLPTM1, SMC4, CWC15, MTHFD1L, LAP3, PRIM1, PLOD2, REXO4, PARP1, SURF4, EEF1D, GCLC, MRPL9, NPM3, SEL1L, CPSF1, UCKL1, NUCLEOLIN, EPS8, ARL1, TTLL12, HLA-DRB1, HSPA8, TAGLN2, HMGCS1, OAT, EMC8, JAK1, P4HA2, CWF19L1, RAB13, PNPLA7, IPO4, VPS45, ATP5PD, STXBP1, CCDC137, TVP23C, RPL37A, BRI3BP, PARK7, FKBP3, GABRA5, ACIN1, DENND3, KHDRBS1, CAPN1, VPS16, NLE1, ANXA8L1, IDH3B, SPTLC3, POLRMT, GEMIN5, DNAJC10, BAZ1A, RPL31, MOV10, PPP1CA, PCNA, EMD, CETN2, LARP1, LIMK2, RC3H1, FABP5, RPL27A, PSMD2, MRPL47, PPID, GDI2, CNOT9, EIF3E, SRI, SAE1, MGST3, ELAVL1, FAR1, MAP3K5, TUBB4A, HNRNPK, CTCF, NAA10, PSMB2, NSMCE4A, RPA1, GAR1, VIM, CCDC22, H2AC21, MRPL43, FXR2, RASSF1, ZW10, MCU, DDX54, SF3B4, AFG2A, GALK1, SUCLG2, SLC30A7, ELOVL5, VPS52, HACD3, GNL3L, PEX5, ZC3H7B, MSH2, MRPS10, RFC1, CGGBP1, LARP4B, ARPC1A, MRPS5, IMMT, HDLBP, ZNFX1, RAB10, PGM3, PLS1, PCID2, SACK1F, BMI1, GOLGB1, EEF1G, MINK1, MRPL22, SRRM1, RTP5, FNBP1L, SCAF4, CSDE1, SDF4, XRN1, PYCR1, CIRBP, MRTFA, TNS3, ARHGEF7, TMED7, PAK4, HNRNPH2, EIF2B1, DKC1, SART1, ACO2, COG4, SLC25A11, RCC2, HOOK2, TAF15, HNRNPF, AFAP1, ZNF593, FH, C5orf22, HP1BP3, POLR3A, DHX30, SLC25A6, TIMP3, TAB1, NIP7, CHAF1B, RPL26, CAPNS1, ACACA, CSTF1, EXD2, EI24, STT3B, SLC25A10, PRKCI, MIOS, ERI1, PKP4, ACOT9, MYL12B, ARL8B, NUP155, C5orf24, EVPL, FERMT2, SMURF1, TOR1AIP1, DCTN3, LUC7L3, MTREX, SNRNP70, KIF1C, LDHB, U2AF1, HECTD1, PPA1, VIPAS39, CAPZA2, PDP1, RING1, AFDN, GK3, KRR1, PLEC, SCEL, IBTK, FAF2, EEF2, SON, PRDX1, AKAP17A, GSN, CCDC88A, PKP3, CDK5, TADA2B, SRSF9, RPL5, PPP4C, ERI3, SFXN1, RUVBL2, CSE1L, CHERP, PLAA, CTH, ANAPC10, AP2A1, MRPL16, RER1, RPS6KA3, CCDC66, LAMA5, SEH1L, HNRNPDL, ABCB7, YWHAH, MRTFB, PARL, CNBP, LAMC2, TUBGCP3, SEMG2, PKP2, CA2, XPO7, MYO1B, MRPL20, VPS25, RALA, RRAS2, DNAJB11, RPS5, PCDHAC2, RNPEP, PRPF4, NRM, RAP2A, PLA1A, IMPDH2, MED1, HPRT1, TBL2, VSIG8, PSMD13, NDUFA13, UBE3A, IGF2BP2, TJP3, DDX24, SSBP1, CALR, UGDH, MED30, RPS2, CCAR2, GOLGA3, EIF4E, TJP2, EIF4G3, TLN1, HPX, RPL19, LPCAT3, DYNC1LI1, VIRMA, ACSL3, ELP3, KAT8, MACROH2A1, KRI1, DHX37, HSPB8, EIF3J, RBM4, SF1, HNF1B, CDIPT, AKAP8, RIOX1, JUP, TOP2B, H1-5, PURA, RPL17, MRPL2, NF1, GMDS, SIGMAR1, SMPD2, CCDC93, NIPBL, NOL6, HK2, PPM1G, PKP1, HNRNPL, UPF3B, KNTC1, NASP, RPS24, RAB29, CACYBP, EHD1, CTPS1, EIF3B, RPS18, ETFB, HSPA5, EIF2AK2, CAPG, FLNB, PIK3CB, TUBB4B, LTV1, FN1, RBM28, NT5DC1, MRPL48, DHX9, EPS8L2, DDAH1, TRIO, TRPA1, SACK1H, KDM2A, EIF4A2, PRPSAP1, RPS27, TOE1, PREB, DYNC1I2, ACO1, SLC2A1, TPT1, CHEK1, PDCD6IP, DDX23, ARL3, GRWD1, DSC1, WDR82, TBC1D10A, ERH, XRCC1, RPS25, PHYHIPL, NSDHL, TTC27, BAZ1B, RPL7A, NOP14, COPS3, EXOC7, PSMD10, AIMP2, HAT1, PUM3, CBX1, IQGAP3, NAP1L1, ACSL4, PFKL, REPIN1, DYM, SF3A3, RAP1GAP2, SCFD1, COX6C, CFL1, WWC1, STXBP6, PI4KA, AHNAK, COX15, AURKB, EIF2S1, GTPBP1, COBLL1, SLC25A5, NMI, MPRIP, RBBP9, NKRF, SKIC2, RPLP2, AGO2, MAGT1, SQOR, HSPA1B, PNP, MRPS35, MRPS7, MTCL1, CLCN5, PDCD6, EZR, DTNB, NUBP2, TBC1D4, NFIB, CTSD, TRAPPC9, MEMO1, DGCR8, AIMP1, RRP9, EIF5B, ZNF384, SDAD1, CAMK2D, RRS1, EIF6, RPL10, VPS35, CNOT12, HSP90AA1, XPO5, CETN3, PSME4, IPO7, CDK5RAP2, AP3M1, ASNS, DIAPH2, SLC25A20, GK2, FNDC3B, POM121C, HNRNPA1, RPL13, TRMT2A, PDIA3, GATAD2A, RBM7, SEC22B, CDCA8, RIOK1, DLST, PRPF31, NOP2, SLC16A1, PSPC1, METTL13, DHRS7B, MRPL4, SPCS3, SLC4A7, PFKP, SLIRP, PHF6, TUBB2B, KPNB1, USP7, PHLDB1, ALDH1A1, UACA, DYRK1B, UTP15, CDC5L, CCDC40, RPL36A, PTPN11, MAD1L1, USO1, FAM111A, HSPG2, TM9SF2, PGRMC1, SRM, LIMA1, RPL35, ANKS3, MRPS18A, ERGIC1, MAP4, WDR46, UGT8, SORBS2, ZGPAT, HNRNPH1, DHX15, CCT8, GRSF1, LOC102724023, FASTKD4, LRRC15, SPTLC1, EPS8L1, HRNR, EED, CHMP1B, RAP1A, TMCO1, MON2, RPS15, PNPLA6, RPTOR, CDC42BPG, NONO, AUP1, RDH10, SERPINB5, ANKFY1, MBOAT7, STT3A, ANKHD1, CCDC59, PRPF8, KPNA2, SNX27, COL6A2, RANBP1, CMAS, CCT5, RUVBL1, MAK16, PC, NHSL3, NHP2, RPS26, PFAS, SKIC3, LTBP1, TARBP2, FLNC, YWHAE, PRMT1, RNPC3, CKAP4, UBR4, EHD3, VDAC2, RRAGA, EIF4A1, DCDC2, KIF2A, PIGK, PNO1, RAD50, LASP1, CAPN2, SLC25A1, CHCHD6, ARL6IP1, TUFM, BCLAF1, RAB5B, HDHD5, MACF1, MATR3, SMC3, FTSJ3, SRPK1, MYO10, SMARCE1, TRIR, MAP2K2, MRPS28, EVI5, GNL1, MYBPC3, SLC25A4, NOLC1, TIMM44, CAND1, GTF2E2, IDH1, ADAR, AP3S1, MRPS27, DPM1, SPAG5, PPP3CA, PPL, DOCK7, PRKACB, NCBP1, SLC35F6, GPD2, WDR76, RPL15, SRPRA, MYO1C, WDR24, ANXA2, POLB, GLT8D1, RBM14, REXO5, TSR1, ARAF, TOP2A, ATL3, PSMD3, CDKN2AIP, S100A10, RNF213, RHOT2, UBE2L3, LSM12, NGDN, PSMC4, TPM2, TAF6L, LRRK1, COPE, MAP2K3, TIMM21, UQCRQ, NUP62, SLC25A12, ATP6V1A, CTRL, NXF1, CSNK2A1, RRBP1, STARD13, PRKACA, SNRPE, DNAJC13, DTYMK, ARIH2, SPAG1, PLEKHA1, POLE, PPIH, H1-10, DCD, SART3, SBF1, SCD, PWP1, KCMF1, RPS3A, DRG2, RNF113A, EIF5A, RPL3, TCOF1, UNC45A, NDRG3, SNX9, FLG, NFS1, HBA1, DHX40, NBEAL2, PTBP1, CNOT8, POLR3D, SMAD2, TSN, AKAP13, MLH1, NTPCR, H3C15, KDM1A, RPL28, RPS8, CTSK, JUNB, DAB2IP, NDOR1, KDELR2, SUN2, DDX31, SH3BP5L, H2BC21, DNM1L, SNX4, TMED10, MINPP1, TMEM33, POLR2H, EXOC1, SLC25A22, ARFIP1, NSF, FIP1L1, APMAP, KIF5B, PRPF3, RNASEL, IDH3G, RBM12, ANKRD28, SMARCD2, RRAGC, DDX20, AP3S2, HSPA6, DPYSL2, OTUD4, ATP5PB, EHMT2, LRRFIP1, NSMAF, SFXN2, POLA1, BAG2, PRPF38B, PTPN21, DUS2, KIF7, DAP3, TOMM40, NUDT16L1, RELA, SPCS2, SFXN3, ARF3, KLK11, UBE4A, RAB1A, PHC2, MICAL1, GLYR1, NAMPT, KIF23, POLR1C, MRPL19, LPP, PDZD11, TXNIP, NT5C3B, HNRNPA2B1, RAB32, XPO1, PARP3, MYBBP1A, EIF4G1, WASHC5, IQGAP2, TARS1, TTN, DNAJC2, DHX38, PAICS, DDB2, CLUH, TRPV4, TP53BP2, WASL, YWHAQ, RACGAP1, DCLK1, NOP58, ITPK1, PATJ, TECR, MYO1E, SPC25, SMARCC2, SREK1, PPIA, CHD2, MYL3, TRAP1, RPN2, RAB6C, TBCB, PPP6R3, MCM4, RPL10A, MYL4, USP9X, TRNT1, RARS1, EXOC5, HNRNPC, PMM2, SAFB, VPS33B, CYFIP2, WDR18, ATXN2, CBLL1, EXOC3, SNW1, MRPS11, SLC25A24, RBBP7, CIT, WDR33, UPF2, SF3A1, ODAD3, KRAS, ATP5F1C, SUB1, SRSF6, CTNNA2, WNT6, METAP2, EPPK1, DDX41, VRK1, MRPS17, EIF4G2, ALDH6A1, AP3D1, KLC4, RBMS1, TIMM50, MTHFD1, SPC24, PPIG, CNST, MRPS26, MRPS24, NUDT21, DNM2, PUF60, CEP290, XIRP1, CDK11A, RPL39, TEX10, NARS1, RPL27, STXBP2, RRP12, DHCR24, FAM76B, ARPC4, CBX5, AGFG1, OGT, EXOSC3, SCAMP3, PSMC3, RNF40, TINAGL1, PTPA, ACAD11, NCLN, H1-4, STIP1, G3BP2, EIF4E2, MRPL34, PAPSS2, SYNCRIP, PGP, TOMM20, GLG1, DHX29, SLC25A16, ZCCHC8, PSMD12, TK1, PYCR2, DENND10, RPS15A, CEP55, STAT3, SGPL1, ARPC2, SEC63, COMMD2, CNTLN, VPS53, ABCD3, HLA-DRA, TRA2A, MRPL13, ALYREF, STK24, ILF3, PSMF1, EIF3D, HMGA2, TAOK2, AP3B1, SPG11, ATL2, RPL35A, RSL24D1, MAP7, RABGGTA, GSTK1, MOGS, RTN4, CTSZ, CAVIN3, RBM22, PPP6C, NOC2L, VPS33A, ARPC1B, EBNA1BP2, CRIP2, VCPIP1, OSTC, CFAP20, DSG4, UBA1, HERC1, RAB27A, SHMT2, MRPL11, KRTAP3-2, HEXIM2, RPP25L, PDS5A, NLRX1, ELOVL1, ARHGEF28, TRIM56, SUPT16H, ATAD2, ATP5MK, GLYATL1, CPSF3, TMED5, TARDBP, ARHGAP32, SAFB2, PRKCD, MYH14, SAMM50, ACLY, SNRNP200, RARS2, PRSS1, CBLL2, EIF2B5, TNPO3, NPM1, VAPB, ENO1, MRTO4, PPP2R1A, ZNF609, POLR1B, TOX, ACTR10, PPP1R12A, DOCK1, MX1, EIF3I, FDFT1, EMSY, RPL38, SLC27A4, STRAP, INCENP, NEDD4, NAA15, CRYAB, HNRNPUL1, LAS1L, RTCB, UBA3, EIF3C, GNB2, DSG1, GLMN, STOM, UBN2, DLAT, AP2M1, CRYM, RPL18A, GPN3, MCM5, G3BP1, HSDL2, KIFC1, RBM12B, PCDHGB3, COMMD1, KIAA0930, PELO, CIAO2A, RAB9A, KHSRP, GOLGA2, CDC42, SRSF1, RAC1, BPIFA1, RPL37, DAZAP1, MIA2, RFC3, BFSP1, ABCF3, LSM14A, PIP5K1A, HSPA14, TMED3, SEC23IP, CMPK2, SF3B2, BICC1, FLG2, RAN, H1-0, FHL2, CUL3, PON2, ACTR3, HNRNPU, MMS19, CPNE3, HELZ2, DDX47, RAD23B, IPO8, SQSTM1, NUFIP1, RPS10, ANAPC1, VCL, PRP4K, BOP1, CDC73, CSRP1, BCL10, FDPS, BANF1, MAST1, SLC27A1, LLGL1, DNAJC11, SRP72, MTMR11, CYP4Z1, GLRB, PHF8, RPL18, CTDSPL2, IPO5, ACADSB, MRPL49, TPR, EEFSEC, DDX1, CHTF18, FEZ2, MRPL24, STAT6, RAB3C, PRUNE1, CAVIN1, NSUN2, YTHDC2, ITGB3, GTPBP4, DDX39A, NCAPH2, MLEC, SETX, ZNF48, FAU, PSPH, LUZP1, EIF4A3, LRPPRC, ARCN1, WDR37, ERLIN1, CYFIP1, YWHAZ, RBM6, SIN3A, ALDH3A2, ALDH4A1, HIKESHI, BCAS2, ACTL6A, UBA52, GIGYF2, THRAP3, ESRP1, ANXA1, RPL13A, HIRIP3, RBM10, MRPL18, RPL22, HNRNPUL2, DCTN1, COG6, LBR, CANX, ATAD3B, ZNF410, RBM47, MRPL14, EHD4, DDB1, TIMM17B, PPP2R1B, MRPL37, ETV6, RBM39, ZCCHC9, CDH6, FLII, NCOR2, ACAP3, HIP1R, MYO5A, RPS20, SARNP, MYH10, SNRPB, TIMM23B, AGPAT4, PLEKHA5, PLIN2, SRSF7, RO60, TEP1, SMG1, ZWILCH, MAPK1, PYGB, RABL6, HK1, ANLN, LONP1, THOC6, PRRC2A, TRIOBP, EFTUD2, ACTR1B, HERC6, NDUFA7, VMP1, NOL10, P4HB, CASP3, GPS1, RPS27A, ATG3, SCRN3, ALDH18A1, HEATR3, PCK2, BAG6, MACC1, SNRPD2, PACSIN3, KRTAP15-1, EYA3, USP24, EIF2S3, MCM6, MRPL17, KRTAP2-4, MRPL44, TM9SF3, BECN1, PPFIA1, RPL36, DDOST, MYO1D, HNRNPA3, FCF1, WDR44, SEC13, POLR2E, EIF2B4, IVNS1ABP, GFPT1, SF3B1, VPS26A, SMN1, RETSAT, NUSAP1, CLTC, RBM42, CAPZA1, UTRN, DDX6, PAFAH1B3, MTOR, SLAIN2, ATP13A1, PITPNM1, HEXIM1, TUBAL3, APC2, NAA40, CNOT1, PCBP1, SH3BP5, SNRNP40, LAMB3, REEP4, SULT1A2, H2AC6, ATP1A1, RCN2, ILF2, MYH9, TSLIG3A, TOMM22, VAPA, ARHGEF17, SAMD9L, COG8, FLOT1, SENP3, ORMDL1, RRP1, UMPS, CHD3, ABHD12, KARS1, RPF2, CNN3, WDR11, G6PD, GPX8, CLASP2, EFR3A, KPNA4, ARF6, CCT4, AGRN, SRSF2, RHOC, PRDX3, H2AC20, NCKAP1, SYNRG, FBL, OFD1, TAP2, SMARCA5, DHFR, TPM1, TPM4, TRRAP, PMPCB, LAMB1, UBE2N, PPFIBP1, ILK, MRPL38, RPUSD4, BTF3, GLS, DLGAP5, NUP85, MYH11, ETFA, NOP56, SFN, HADHB, PRPF6, NUP93, NOC3L, GMPPB, ROCK2, EPM2AIP1, CPAP, RASA4B, RPL4, HSPD1, ADSL, NSA2, SRSF10, RBBP4, COPZ1, SUCLA2, PIK3AP1, ACOT7, FAM120A, FOS, MYLK, TRMT112, EIF3G, NEK10, ZC3H18, MARK2, PATL1, GNB1, OAS2, APOD, CAPZB, BMS1, GART, RPL22L1, DENR, TXN, ACADM, NDUFS2, BRD1, RBM25, BLVRA, ALDH1L1, STC1, HELLS, SAR1A, CTNNA1, KPNA5, SNRPA, SPOUT1, LARP4, LRRC45, NDUFS8, UQCRC1, NDUFA10, MBD3, YEATS2, PAN3, PDLIM5, SEC16A, NCOA2, COMMD3, CALML5, TOP1, YBX1, TJP1, TUBA4A, IVD, DARS1, SDF2, GSPT1, SYNE2, YARS1, PPAN, EEF1B2, IGF2BP1, SDHB, PTBP3, CISD1, TRIM28, DPYSL3, EIF3A, FKBP5, MOB1B, PSMA7, HDAC2, GNL2, CAAP1, AZIN2, PSMC1, MEAF6, TAF9B, SKP1, NUFIP2, ITGB4, PSIP1, TNFAIP2, CTPS2, TBL1X, CARMIL1, RPS17, OSBPL3, LRRC71, ALDOA, PEX3, ASCC1, SSB, MRPS6, NEK7, ERC1, POLD3, CSNK1D, RNF20, HSP90B1, DEK, SACM1L, ADRM1, SPTLC2, PGAM5, SNRPD3, POGZ, AK1, DVL2, TERF2, CPSF6, DDX18, ERAL1, PPP1CB, TPP2, TRIP4, ASF1A, SETD2, HMGB1, SYNJ1, CUL1, DIAPH1, FAM120C, CNDP2, PURB, HNRNPLL, PLIN1, TRIP13, CTNNB1, ARGLU1, INTS11, ATP5F1B, GMPS, NOP53, SNTB2, SNX6, TUBB6, LSG1, ENOPH1, PRMT5, CAV1, LMAN1, PSMA1, RANBP2, RPL7, RAB7A, ACTN1, MTCH2, DHX57, UBE2M, LIG3, RPS6KB1, PDE12, RRAS, PHGDH, P4HA1, CPSF7, MTA1, RAB14, ARIH1, ADSS2, AP2B1, ANKRD17, MEX3B, SLC35B1, TRADD, PPP1R10, RHEB, ABCE1, CISD3, TUBB, FOXK1, NOP16, PIGT, EIF3F, POLR1A, LUC7L, CHTOP, GOSR1, AHR, GMPPA, CCN1, SMARCA4, MYD88, UBE2Z, SOWAHC, HSD17B8, GSTP1, WRNIP1, WDR77, RAB1B, FAF1, PPP2CA, SEC11A, RBM4B, SRPRB, ADNP, MAD2L1, SP3, NDUFA5, DLD, IPO11, DCTN2, LUC7L2, WDR5, RPSA, DCAF7, SNRPB2, RPS11, TFG, HEATR1, SERPINH1, CRX, NEXN, ERC2, AIFM1, PSMD14, ASCC3, TUBB3, PRIM2, ACTR1A, TMEM11, MRPS18B, ATXN2L, ZC3H7A, MCM2, PTK2, VPS51, STAT1, ALG5, ITPR3, LDAH, SRSF5, PRDX6, RFC5, SF3B6, PLK1, LDHA, CHD4, LTN1, LMO7, POLD1, PDHA1, PES1, REEP3, NAE1, AASDHPPT, EPS15, FLOT2, NUMA1, THAP11, TMEM43, PPP1CC, RPS29, DGKA, POLR2C, TUBB2A, UBAP2L, PAK2, TCP1, NDE1, DSP, SMAD3, AHCY, RPA2, POLR2A, HSD17B12, PDHB, RPLP0, COXFA4, SPATS2, RAB11FIP5, AGPAT2, COPG1, COPA, PPARA, SEMG1, TMEM232, RPS6, SNRPD1, MAN1A2, CPOX, NACA, GNAS, DYNC1LI2, TAF2, HSP90AB1, PRKAR2A, ITIH4, GNAI2, POM121L2, LMNB1, FYTTD1, YWHAG, SLC33A1, NDUFA9, MRPL39, TMED2, EXOC2, CDK1, ATP6V1E1, EXOC6, DICER1, CPT1A, TES, MRPS25, TNS4, IK, RBM20, XRN2, AKAP9, C9orf85, TRMT2B, POLDIP3, MAPKAP1, TUSC3, COG1, SMURF2, SLC25A13, HLA-A, TNPO1, GIT1, YJU2, RPS14, KIF2C, ATXN10, COPB1, RAB11FIP1, DNMT1, PABPC1, PIK3R4, EIF3L, ATP2A2, CAPRIN1, PLRG1, SSRP1, RRP36, MBNL1, RIOK3, RRP15, DDX27, PABPN1, AGO1, GCN1, PSMD11, DCAKD, UCHL5, CDC42BPA, PSMC5, PCMT1, PABPC1L, LRRFIP2, ESYT1, ZNF326, MMP27, HNRNPH3, PCDHB2, LGALS3, RACK1, IFRD2, VCAN, UTP3, EDC4, GLUD1, MORC4, EWSR1, MAP2K4, NDUFS3, CLINT1, PRPF19, RPL9, RPL21, ARF4, CCZ1B, TNS1, LSS, EPB41L2, UTP18, DDX19A, SEC23A, RPS27L, EEF1E1, MRPL54, CROCC, TF, PRDX4, HNRNPAB, CMPK1, SRRT, MAP7D1, FMR1, NCAPG, BCS1L, TRAF7, MRPS22, NMNAT1, DDX52, NOL8, IDH2, CLIC4, RPL23, ACAA2, RRP1B, SRSF12, AQR, GPHN, RAD51, LRRC59, UPF1, RPL29, WBP2, SEC24C, ZNF207, USP39, PSMA4, TRIP6, RANGAP1, CAMSAP3, MROH1, ZC3HAV1, LIN7A, PSMA6, MEPCE, PLEKHH2, NSD2, MAT2A, SUCLG1, CLU, IARS1, IRF3, U2AF2, CUL4A, DHCR7
